Paper: PMC5370508 (part 2 of 4)
Source: Rummagene, which extracts columns of genes from supplementary tables. Genes are given as human symbols even where the study used another organism, and not in the table's order.

Column: jcav08p0646s1.xls-UP-ILMN_GENE; jcav08p0646s1.xls-UP-TargetID
Caption: Supplementary Table 1. Micorarray analysis of gene expression changes between TE-1 and TE-1/R cells  Click here for additional data file
Genes (790): PCNX2, NTN4, LOXHD1, AGTR1, TNN, PBLD, SYNRG, EME2, MFAP4, QPRT, SPATA3, NRK, USF2, ADAM2, UNKL, IFRD1, AIF1, DOP1B, KIR2DL1, MSL2, SPATA7, OR2A1, SREK1IP1, PDZD11, PPHLN1, NETO1, FSBP, VEGFC, HIPK2, TLN2, OR2T35, ANKLE2, AKT1S1, SLC1A7, TRIM35, OR52N2, RGS17, PLPP4, PANK3, TM9SF1, ATP6V0C, GCA, ZNF230, CRISPLD2, SSH1, IER2, CGB2, PHKB, ABCA8, SLC26A8, VASH1, PAQR6, DKK3, NMT2, FCF1, GSDMA, RNF138, RAMP3, LILRB2, TEDDM1, PXYLP1, ARHGAP30, LRP1, UBE2V1, TRMT10B, CPEB1, PAEP, HEXIM1, P2RX1, INA, SCAND3, FGF1, MAN1A2, RGPD5, VIT, ALG9, TRIML2, PAX7, IKZF2, KREMEN1, ACTC1, FGF2, IFNL2, POSTN, SMAP2, SH3RF3, HMGA2, MARK4, CCDC85A, NLRP12, SGMS1, ROCK1, ABHD11, PRKD2, TTC39B, PHACTR3, ZNF697, ACAD10, DIPK1A, STXBP5L, EXOC8, MBNL3, AKTIP, VPS8, GBA3, PPP6R2, EML5, C1D, UNC5B, GJC2, IL17RE, NIN, ADAM22, SEMA6B, TGM6, WTAP, HTR3A, PDZRN3, DRC7, FANCA, PRAMEF7, FIGN, CAPN3, MS4A3, MAFF, HLA-DQB2, CCL28, GTSF1, MRPL27, APLF, PDE7B, PRR20D, RPTOR, SFRP4, TCF20, TAAR2, ZNF414, MINDY2, GDPD4, PLA2G6, MMD, LSM11, DYRK3, MAPK14, NCR2, HTRA4, CREBL2, UBE2Z, WDR72, FLRT3, INPP4B, PPP2R2B, SMR3B, SIRT6, ANO2, TMEM200C, CRYBA1, MTMR2, RALGAPA2, TIE1, SERPINA10, KCNQ2, NRIP1, BGLAP, GABBR1, HOXD3, TRIM7, MLH3, LAMTOR3, SPINK9, ZNF28, ARHGAP28, CARD16, ANO7, NECTIN2, TPBG, WSB1, INHBA, TGS1, DKK2, NAA40, BEND3, KRTAP24-1, STX17, WFDC12, STK16, GCH1, FOXL2, DHX9, ATXN2L, MDFIC, ATP6V1C1, RAMP2, GRIK3, HNRNPUL1, ZBBX, CD33, CPPED1, SLCO1B3, SOWAHD, NRP1, OLFM1, ATG4D, GABPA, ARHGDIB, CDC14A, NIPAL1, GPBAR1, HSPD1, AGL, PWWP2B, IL6ST, SLC35H1, PLEK, PRKCD, DCUN1D2, COLEC11, CLSTN2, PPP1R2B, RSPH4A, IFIT5, TASP1, CCNT2, ZNF551, SLC7A4, DDX25, EDNRA, ARHGEF7, CDK11A, ATAD3B, KCNS1, UNG, SLC12A6, ADAP2, GAP43, SLC7A11, RFC3, SORCS3, CSHL1, BAZ1B, SHC2, FRYL, SPOPL, KRTAP10-4, GALNT4, MOB3B, OR6K6, TACR3, RAPSN, TMEM207, KCTD11, UBXN11, PMS2, A4GALT, BMP2K, PLEKHG5, CHKB, ZNF565, ZMYM3, PKP3, EED, PAIP2, ZNF695, UGT8, TGFA, SLC6A12, CGA, PCDHGC3, GJC3, GRK6, CCDC126, PTGS1, CA9, ADAMTSL1, TESC, TEKT4, ILDR2, INTS6L, SPATC1, CEPT1, MSI2, PROC, CNOT1, FER1L5, E2F6, AFG2A, SOX30, TELO2, ANO4, HOXA2, WFDC10B, ARHGEF10L, OR10G3, PAPSS2, DHX34, AMDHD1, RMDN1, TRIML1, TOM1, MFAP5, ORC4, PLGLB2, CAPRIN2, TUBA3D, PRLR, SYTL2, MMUT, GPR101, KCNIP3, MYT1L, ARHGAP12, ABL1, TSPYL6, FBN1, CCT6B, EFR3B, WASF3, FARP1, ZNF563, CAMK2D, FZD1, FRAS1, CXCL5, TFPI2, C1QTNF3, DEFB103B, GCOM1, MYCBP, WDR49, CDON, HMGXB4, IFFO2, PCDHGA1, JMJD7, MAGEA9B, PPP2R3A, CRISPLD1, CENPO, CARD14, TAB2, ZNF470, NOS1AP, HAL, ARHGAP11A, SNAP25, DMXL1, NUTM2F, TTLL1, SEMA3A, FOXE1, RGS12, MCFD2, OR3A1, LYL1, FGF23, NPR1, CNNM2, ADGRB1, HSPBP1, SOCS2, HVCN1, NT5DC1, DNAJB2, ANKEF1, ADAMTS4, MCM8, FKBP2, ARL15, SUPT3H, BCORL1, VAX2, DENND2C, TAFA3, PPID, OR4L1, CNIH2, NUF2, CNR1, PLEKHJ1, RND2, ANKRD13D, RPRM, ASB7, CCL3L1, OR1K1, RGS22, CLN5, KIF4B, NBEAL1, VPS13A, TAF1C, EMX2, OR2A14, ZMYND12, KRR1, MAPK4, CTRB2, BUB3, LEPR, MANEA, FGFBP3, HYLS1, FBLN5, LRRN1, GPRASP1, ITPR1, PRB3, SPANXA2, ITIH6, CHRFAM7A, NR2E1, FSTL4, CDV3, ZMYM2, CRCT1, KRT83, TRAPPC10, CMPK2, CERK, KCNN3, MPZL2, RTP2, PLEKHG1, GCDH, N4BP2, RASGEF1B, MPPE1, PRAMEF17, TSLP, CMTM3, PTH2, KCNJ13, IL21R, METTL4, ERI3, MYOM1, KCNH3, EPS8L2, RFK, FNIP2, PRM3, RNF146, LNP1, ZNF418, CAB39L, PSG4, HNF4A, RTN3, GALNT10, CD80, TIMM13, OTUD7B, CLN8, CD83, AKT1, RNASE13, DSC3, STIM2, ZBTB32, PICK1, FGR, BMP2, CCDC42, LRRC39, STRA6, SGPP2, MPDZ, SDR42E1, MOCS1, RNF150, KRT76, INSM1, CLASRP, MCRIP1, OR8I2, ANO9, NUDT4, AMN1, OR7G3, ARHGAP22, ATR, FSD1, AKAP11, MAFG, MED16, RAP1A, ZNF561, LDHC, UBE2G2, CXCL10, B3GLCT, PTPA, PTPRH, ENPEP, RGPD1, P2RX6, FAM187B, STXBP6, ITGA11, IMPG2, HORMAD1, SELE, RAET1E, HMGA1, RNF182, EDNRB, OR4C12, FEV, DUSP6, EPS8, CACHD1, LTF, RFPL1, GPRC5B, RCAN3, TDRKH, PLVAP, DNAJB14, BRCA1, ETNK1, OTUD1, STX7, PORCN, HECW1, GPR37L1, OPRM1, PDCD10, CHRM2, PTPRE, ZNF324B, SECTM1, KCMF1, SMTNL1, RUNX1T1, KCNJ2, GDNF, MORC4, ABCA9, RAB18, NALCN, DRGX, JPH4, SMN1, SPRN, SPEG, GNAO1, PNKD, CPT1B, STAR, DENND2B, PSORS1C2, SOX8, GPD2, OR52I1, SLC45A4, TXNDC16, ERBIN, ITPRIPL1, IRAK1BP1, IGFBP3, FBXO32, SOCS5, ARFGEF3, SERTAD4, PRR15, ZNF784, HEATR3, RIOX2, COL6A3, DSC2, ZNF100, SNAPC1, SLC6A9, FZD7, ZNG1A, N4BP2L2, BPTF, INSL4, KDR, IL24, SERPINI1, GTF2IRD1, NFIL3, TEX11, SH3BGRL2, DTWD1, USP33, SMARCA1, HEYL, MAP2K7, IRS4, KRTAP9-4, MYPN, ZNF827, CD74, GAGE2C, ADCY10, F8A2, EVI2A, ZG16, SPRR2D, HSPA13, CHRNE, KCNK6, LDB1, PTPN13, GPR176, TUBB1, ADAMTS7, CLDN9, ADAM12, USP16, SNX32, TESMIN, NRG3, KIF26B, ACSM2B, DUSP15, RIMS4, MGP, ULBP1, F7, CGN, PI4K2B, REL, MYH14, NTN3, FRMD3, EDA2R, ATP6V0A4, PRCD, IL17RC, CTH, SLC9C1, DNAJC18, NECTIN1, IGSF9B, AHCTF1, AGAP3, RNASE4, SCLT1, OPN5, MVB12B, FADS2, LOX, DUX4, CRYBG2, PTPRT, FXYD2, LRRC37A2, ATP2B1, CRMP1, CEP83, FAM184A, NEXN, LARGE1, TP53I11, TMEM192, PRAP1, BCL11A, ABCC1, HLA-DMA, RHBDD1, HOOK3, SFTPB, TMEM151A, PIP5K1A, EPHA6, IL1RAP, NSG2, CLCA1, KMT2E, TRPV1, ICE1, ALDH4A1, FBXW8, CCDC107, SRA1, SENP1, MYO19, RGR, OR4C3, MYEOV, ADAM32, ATP10A, NSL1, PCDHGB6, DEFB116, CDK12, ART4, VN1R2, APBB1IP, STX11, OR52A5, CCDC117, KRT33A, BDH1, SLC25A32, HIRA, ZNF205, PALMD, TRIM55, HBB, SPAG1, TRIM13, FOXO6, GUCY1A2, ZBTB16, RAB27B, NPEPPS, TSPAN18, LIMD2, PLEC, MBLAC2, DNAJC10, ATXN10, SLC28A1, NKD2, KIR3DL1, ZDHHC2, IFNE, PPIL2, RAD51, RP1L1, PTK2B, BRWD1, GKN1, KYNU, LGALS8, BNIP3L, ALPK1, CPN2, CNTLN, SP140L, PAICS, SHOX2, SLC49A3, SLC34A2, GREB1L, GPR146, BEND4, TAGLN3, PCDH9, SLC30A5, NBPF9, INPP5J, CAPS, DOK7, TPK1, CSAG3, PCDH10, SERPINB8, DNER, TMPRSS13, MAP2K3, CBX2, CDK16, NYAP2, OR2AG1, IGSF11, EXOSC1, PHLDA1, SLC66A1, SHISA2, CDK18, CST9, FMO4, CRYGB, SLC5A3, IL2RA, TOM1L2, ANKRD29, RTEL1, UGT1A10, FHL1, ANGPTL4, GUCA2A, ACVR1B, VCX3A, FMN2, FGF12, CDK10, DNAH17, VSX2, UBR1, HAO1, SLC35G6, PM20D1, SPIN2A, PKD1L1

Column: jcav08p0646s1.xls-UP-SYMBOL
Caption: Supplementary Table 1. Micorarray analysis of gene expression changes between TE-1 and TE-1/R cells  Click here for additional data file
Genes (840): NSG2, TOM1, KCNJ13, P2RX1, SMAP2, TPK1, ERBIN, E2F6, PCDHGC3, EFR3B, LIMD2, ALDH4A1, TM9SF1, IKZF2, ZNF695, MVB12B, CSAG3, SLC30A5, NIPAL1, RMDN1, FSBP, MYCBP, SERPINI1, KCMF1, RAPSN, LTF, KCNJ2, BCORL1, RCAN3, HECW1, SPATA3, OR4C3, SLC12A6, ARHGAP12, OR52A5, CCDC117, GRK6, AGL, IRS4, ARHGEF10L, FBXO32, ZNF470, PNKD, PROC, RAET1E, MFAP5, INHBA, SOCS2, PLEK, SOX8, ACTC1, ACSM2B, SEMA3A, RP1L1, ZMYND12, PLEKHG5, NIN, OR7G3, USP16, GJC2, FIGN, CAPN3, PRKD2, LRP1, DKK3, TRIM35, GSDMA, ATR, APBB1IP, LRRC37A2, TMEM192, RRM2, PRAP1, GCH1, CHRFAM7A, AMN1, KRTAP9-4, TMEM151A, GKN1, FLRT3, GABPA, TMEM266, HNRNPUL1, ICE1, SCLT1, KCNH3, ZMYM3, GDNF, SELE, FEV, SLC7A4, SLC66A1, GCOM1, IRAK1BP1, EDNRB, SRA1, ZNF697, SMTNL1, DEFB103B, CACHD1, CMTM3, CAPRIN2, SLC34A2, DKK2, DUSP15, CLN8, ZBTB32, ANKRD13D, NOS1AP, PICK1, BDH1, PSORS1C2, UGT1A10, TESMIN, GPR101, FANCA, NAA40, SPOPL, ARHGEF7, PTGS1, VEGFC, PCNX2, EDNRA, HMGA2, CD33, PRR20D, CRYBG2, ZNF827, UNC5B, DNAJC10, PKD1L1, DOK7, B3GLCT, FAM187B, OR52N2, MORC4, STX17, OR52I1, NTN4, C12orf60, AKAP11, INTS6L, ROCK1, WSB1, ARFGEF3, ZNF100, CCT6B, PCDHGB6, SERPINA10, TMEM52B, CRYBA1, PLEKHG1, IL6ST, KRTAP10-4, CLSTN2, SPATC1L, CEPT1, ART4, AKT1S1, CLASRP, IL21R, ATAD3B, HTRA4, CGN, PLEKHJ1, BEND3, KIF26B, CENPO, RNF146, KCNS1, PLVAP, MTMR2, OLFM1, KRT83, DNAH17, USP33, GCA, CDC14A, LRRC39, STXBP6, PAQR6, TCTN3, LGALS8, ZG16, CXCL10, SERTAD4, ATP6V0A4, PDZD11, DNAJB2, FGFBP3, PPHLN1, INSL4, DUX4, RPTOR, CLCA1, SCIMP, UBE2G2, CGB2, ADAM32, MAP2K7, RNASE4, BUB3, ZNF414, ARHGEF39, CDK18, ZNF551, TGM6, NALCN, SWT1, NPR1, SFRP4, MAGEA9B, NRIP1, CTH, CARD16, ZBTB16, SPANXA2, FOXL2, NFIL3, ZNF565, HEXIM1, MPPE1, P2RX6, MAN1A2, PPP2R3A, WDR72, SOCS5, WFDC12, SLC35H1, KIF4B, SNX32, HAO1, SLC6A9, ARHGAP28, BPTF, RSPH4A, MAPK4, TSLP, BRWD1, SUPT3H, HEATR3, TIE1, PLGLB2, IGSF11, PCDH9, CREBL2, KCNQ2, PI4K2B, AKT1, RAB18, KCTD11, NBEAL1, KIR2DL1, TRPV1, HIRA, FAM227B, SLC26A8, SH3BGRL2, CAPS, ARL15, SHISA2, MTCL2, APLF, TMEM207, ANO2, C1orf162, SEMA6B, TPBG, EED, LOX, UBE2V1, EDA2R, MFAP4, RNF138, SLCO1B3, GALNT4, MCRIP1, SGPP2, CDON, ALPK1, RNASE13, RASGEF1B, RTP2, DDX25, FER1L5, GPD2, TOM1L2, SSH1, PAICS, MINDY2, DHX34, IGFBP3, MAFG, FBXW8, LAMTOR3, CPN2, FBLN5, RGS12, KYNU, PAEP, NUTM2F, ABHD11, SOX30, HLA-DMA, ADGRB1, MGP, DCUN1D2, NUDT4, C10orf88, SPTSSB, OPN5, IL2RA, PSG4, IFFO2, FCF1, IL24, MMD, ACVR1B, ZNF561, CA9, GPR146, C19orf47, KCNK6, PALMD, BEND7, CCDC171, SLC7A11, MCFD2, ABCA8, PTPRH, CNIH2, PKP3, RIOX2, ARHGAP11A, OTUD7B, CDK10, TAGLN3, TACR3, ADAMTSL1, GRIK3, ZNF418, HSPBP1, RGCC, LOXHD1, FAM241A, HIPK2, HLA-DQB2, DENND2C, CPT1B, HOXA2, GJC3, TFPI2, ADAMTS4, RUNX1T1, PPID, A4GALT, CERK, FMO4, SLC9C1, VIT, SCAND3, PHKB, TSPAN18, NKD2, DNAJB14, SLC28A1, RNF150, TCIM, TRIM7, FGR, PCDHGA1, LEPR, PTPA, MBNL3, C17orf78, GPRC5B, SFTPB, SPIN2A, IFRD1, FGF2, SNAPC1, HMGXB4, CAMK2D, TESC, PRB3, CSHL1, RAMP3, PPP2R2B, FGF23, RFK, LNP1, AMDHD1, DZANK1, IFTAP, NTN3, SGMS1, ORC4, TEDDM1, HOXD3, STAR, PTK2B, AIF1, EPHA6, NT5DC1, ANGPTL4, CLDN9, PRAMEF7, SPRR2D, TNN, PORCN, TRAPPC10, N4BP2L2, BGLAP, PRCD, FARP1, C14orf180, STIM2, DRC7, RFPL1, GABBR1, DIPK2A, ADAM22, CGA, MRPL27, INA, FKBP2, NUF2, TMPRSS13, ZNF230, UNKL, RIMS4, BMP2K, TGS1, DEPP1, IGSF9B, MPZL2, TGFA, SPRN, CHKB, VASH1, CCDC107, TEKT4, MOB3B, MMUT, FGF12, DUSP6, MCM8, IL1RAP, GNAO1, FZD7, HAL, GAP43, ATP10A, ITPRIPL1, BEND4, SPATC1, CCL28, ASB7, SLC6A12, STX7, BAZ1B, FNIP2, MYH14, SHOX2, FOXO6, METTL4, DRGX, CBX2, ABCA9, PXYLP1, IMPG2, RPRM, SLC49A3, ARHGAP22, MED16, DOP1B, OR1K1, SLC1A7, TMEM200C, EVI2A, CCDC42, NRG3, DTWD1, ZDHHC2, LSM11, SORCS3, MDFIC, DEFB116, TIMM13, C11orf58, INPP5J, DSC2, F7, ABL1, VCX3A, LDHC, PLEC, JPH4, FERRY3, ADAM2, PRKCD, ARHGAP30, SOWAHD, FSD1, KREMEN1, COL6A3, NR2E1, CEP83, ZBBX, WFDC10B, WTAP, ABCC1, NCR2, HOOK3, KMT2E, JMJD7, C1QTNF3, WDR49, CPEB1, VPS8, PDCD10, ENPEP, SPEG, LYL1, BRCA1, IFNL2, IL17RC, OPRM1, CARD14, CD80, GTSF1, SMN1, PAPSS2, CCDC85A, STPG2, EFCAB11, FRAS1, HSPA13, PLA2G6, PTPN13, SPAG1, DNER, GBA3, RGS17, ANO7, FBN1, SH3RF3, RTN3, CFAP96, KDR, TCF20, OR4C12, DENND2B, OR2A1, PM20D1, POSTN, PERM1, PIP5K1A, SPINK9, DNAJC18, FAM184A, TRIML1, CXCL5, RND2, GCDH, MAPK14, TRMT10B, UNG, GREB1L, TUBA3D, GPBAR1, TAB2, LARGE1, TAF1C, STXBP5L, USF2, UBE2Z, MYO19, FSTL4, MYPN, HORMAD1, PAIP2, FXYD2, TTLL1, CDV3, RGS22, SLC25A32, TAFA3, SREK1IP1, REL, CNNM2, CAB39L, ITIH6, KCNIP3, TTC39B, MAP2K3, ITPR1, TRIML2, PWWP2B, CDK16, PPP1R2B, ILDR2, KRT76, MSI2, STRA6, IFNE, SPATA7, UGT8, SP140L, RGR, SLC25A47, PHACTR3, EPS8, MPDZ, OR10G3, AGTR1, STK16, C14orf132, TRIM55, GUCY1A2, HTR3A, CDK12, ZMYM2, RFC3, SLC35G6, NYAP2, BPIFA2, CCDC126, ANO9, EMX2, AKTIP, TAAR2, EPS8L2, ATXN2L, TEPSIN, JHY, F8A2, EMSY, ATXN10, TELO2, CMPK2, MYEOV, CRYGB, NPEPPS, NETO1, RALGAPA2, HVCN1, SPEM2, SMIM3, GTF2IRD1, PDE7B, UBR1, GPR37L1, HYLS1, STX11, GUCA2A, SYTL2, ADAMTS7, PANK3, VSX2, C1orf54, PROSER1, CRCT1, LRRC75A, DSC3, OTUD1, MS4A3, GALNT10, IER2, ACAD10, ANKLE2, ZNF563, LRRN1, ZNF324B, ETNK1, TSPYL6, BMP2, NECTIN2, AFG2A, TEX11, LILRB2, ZNF784, NECTIN1, SIRT6, KIR3DL1, DIPK1A, TUBB1, OR2AG1, SENP1, FADS2, PHLDA1, AHCTF1, PDZRN3, ZNF205, CPPED1, CIMIP4, SLC5A3, PTH2, ECRG4, VAX2, KRT33A, PMS2, PBLD, PRM3, CST9, DYRK3, RNF182, PPP6R2, FRMD3, RTEL1, RGPD5, PPIL2, KCNN3, C19orf38, MYOM1, ADCY10, ZNG1A, ANKEF1, GDPD4, SLC45A4, PXDC1, PRLR, FHL1, NBPF9, OR6K6, SMARCA1, DRICH1, ERI3, ATP6V0C, BNIP3L, PTPRE, QPRT, MANEA, HSPD1, RAB27B, SNAP25, GPR176, MAFF, FMN2, SPTLC3, GPRASP1, HEYL, MBLAC2, CRISPLD1, ADAM12, SYNRG, WASF3, FZD1, RAP1A, PRAMEF17, MLH3, BCL11A, N4BP2, VN1R2, OR2T35, CLN5, OR3A1, RGPD1, ZNF28, HBB, RHBDD1, NSL1, ULBP1, UBXN11, FRYL, AGAP3, C1D, PTPRT, TRIM13, VPS13A, OR8I2, CHRM2, EXOC8, MOCS1, CD74, FOXE1, COLEC11, MYT1L, PAX7, NRP1, TXNDC16, IL17RE, EME2, KRR1, TASP1, KRTAP24-1, CNOT1, OR4L1, ALG9, SERPINB8, IFIT5, FGF1, CCL3L1, GAGE2C, ANO4, ATP2B1, PRR15, TDRKH, DHX9, ATP6V1C1, DMXL1, CCNT2, PLPP4, HMGA1, SDR42E1, CRISPLD2, CNR1, OR2A14, CHRNE, EXOSC1, INSM1, NLRP12, BBOF1, SECTM1, HNF4A, NMT2, ANKRD29, LDB1, ATG4D, MSL2, CD83, RAMP2, TP53I11, CRMP1, NRK, PCDH10, TLN2, SHC2, ADAP2, EML5, CTRB2, NEXN, CDK11A, ARHGDIB, INPP4B, RAD51, CNTLN, SMR3B, ITGA11, MARK4

Column: jcav08p0646s1.xls-Down-ILMN_GENE; jcav08p0646s1.xls-Down-TargetID
Caption: Supplementary Table 1. Micorarray analysis of gene expression changes between TE-1 and TE-1/R cells  Click here for additional data file
Genes (832): HRH1, BRD4, SP110, TGFB1I1, OASL, GALNT16, MEPE, AKR1B15, ARSA, TNRC6C, CCR6, PGA3, AHNAK, FBXO38, DOP1A, WDR33, REV3L, CD7, KIF16B, CCNG2, PMS2, TBX19, CSMD1, WDFY3, RARA, COL9A3, CD19, ZNF682, SPTLC2, NFE2, MTG2, E2F8, VAV1, AMBRA1, MFAP2, TNS2, NEK11, CPLX2, SMG6, CFB, SP5, SMPDL3A, CCL28, CX3CR1, FARP2, CCNDBP1, PLGLB2, DNAAF4, ZNF250, SNRNP200, EIF2B4, SZT2, USP12, SALL2, SH3BGR, DOCK3, PEX11G, POLDIP3, RASA1, ZNF555, PFKFB2, AGT, ROBO3, UCP3, CENPC, PLAAT2, PCDHA1, FOXN3, KLK1, ASIC3, GRB14, ICAM5, ZNF521, DEAF1, METRNL, LAMC3, RBMY1J, ADAM10, COL18A1, PLXNB3, CES4A, HOXB8, APLN, PDZD4, NBPF8, OR51B5, EPB41, SGCB, ZFR2, GEM, SPON1, SIRPA, EPB41L5, HTRA4, HMX2, CD180, ARF6, MAP4K4, LRRC37B, AMPH, CD8A, TYSND1, NPNT, H2BW2, SPIN2B, DCN, LDLRAD3, INHBE, CST7, DGCR6, PLCE1, DLX2, RNPC3, ECM1, ACOT11, IQSEC3, MAP1LC3A, TCEANC, UBN1, FAR2, LILRA5, MRTFA, AGL, CALML5, LCT, GSTA2, PPP2R2C, PI4KA, ANGPTL2, FOXH1, ZNF527, MRGPRD, BTN3A3, XYLT1, AKR1B10, PPARA, DNASE1L1, TUBB2B, RASIP1, LAMA1, PPP2R3B, LPAR3, DNAJC5B, GIGYF1, PDE7A, CTAG2, MUC12, PRSS36, MEOX1, MSS51, LAMP3, C5, MAPK8IP2, CLDN14, DNAAF19, PDLIM3, PAPLN, SLC25A26, OPRPN, MYL3, IRAG2, PPP6R2, LBH, BRMS1L, CRACD, ITPKB, PYCR1, MLKL, TGFB2, TXNRD2, OR52W1, RUNX2, ZFP82, APOBEC3D, CXCL17, PDE6C, PSMB9, SCYL3, PTPRJ, ZDHHC20, PCYT1B, TMTC4, SPDYE1, NR1I2, PRKACG, ZNF474, NBPF1, ADAMTS6, GALC, ASB9, GYG2, GPHN, NFATC1, RFX2, WWP2, LRP4, PRSS53, RGPD5, KCNK7, HCRTR1, HOXA10, PIGP, STMN3, MUC2, CCL11, GPRIN1, ARMC9, SLC23A1, ZNF717, TLE2, SULT2A1, IFI44, THRA, ALKBH1, TAF5L, PHETA2, ARMCX3, HOXC6, GPR19, HEPHL1, IL5, BCL2L11, RPRML, FBXO3, CPSF4L, TRIM39, BBS5, FLRT2, GRIK2, UPP1, EZH1, CIMAP1B, NIPAL2, SCN2B, CEMP1, MRAP2, NAIF1, DNAJC6, NCBP2, ADGRG4, ZFP64, MPZL2, PSKH1, AREL1, KRT15, ANAPC2, P2RX6, GPM6B, RASSF9, POLH, HSFY2, COX7B2, PTP4A3, CACNG1, KLF3, GLIS3, LDAF1, ARMC5, H1-7, WDFY4, MINAR1, ILDR1, ZKSCAN5, UNC93B1, CELA2A, SETD5, ATP6V1B1, PTPRU, ST6GALNAC3, CHAT, KBTBD3, ACBD5, HSD11B1L, SYN2, CTAG1A, EIF5, GTF2A1, CSF1R, BLTP3B, PHF21B, RNF125, DGKB, LENG8, HSD11B2, NR1H4, TCF7, ERCC4, CEP170B, SLC27A4, ZNF8, CPAMD8, L3MBTL3, FSD1, KLRG2, SLC6A16, POLD3, FGR, GAREM2, HAPLN2, BCL6B, CUZD1, KCNA1, SORL1, ZNF98, GGACT, TNFRSF4, NFIC, CASP2, PHF20L1, CASKIN2, PRSS8, RAPH1, TGM5, ZNF675, GOLGA6B, SAMD7, CSGALNACT2, HLA-B, SLC34A2, CD99, NUDT13, CTBP1, FAM131C, LENG1, OR1J1, ICE2, DTNBP1, CRYBG2, GNB5, CAMK2N1, ZNF28, ATAD2B, ASPHD1, APAF1, CLTRN, TRAPPC6A, NEFH, RGN, RTL4, ZNF611, APOL2, UBL7, CCNP, ADGRB1, SLC25A42, ZNF513, NUDT6, ABCC6, UBE2K, SLC26A1, HTR3C, GJA5, FOXN4, IFNLR1, RCC1, RGS12, FSCN3, SENP3, TOLLIP, PEMT, UCN, FZD5, IRF7, PYCR3, MRE11, THTPA, ITGA9, BMP1, TIRAP, PTPN20, LHX6, XPNPEP2, CTSF, MAPKBP1, DDIT4L, PCBD2, CRLF2, DPH2, PHOSPHO1, ABR, TMEM182, DHX40, DENND2B, GLB1L, THAP4, ERLIN2, CIITA, KHK, ABHD13, SP8, MSRB3, JAML, GAS2L1, RNF215, SARM1, SFI1, DHX9, USH1C, CNOT4, AFMID, MATN2, TFR2, TMSB4X, LEFTY2, FGL2, INHBB, MSL3, SRD5A3, SPG7, BDH1, RASEF, CASP7, SOCS6, PKP4, COX16, CAMK1D, PHF11, PID1, PRODH, PSMB8, SCIN, USP2, SOCS1, NFATC2IP, MAGEA6, KCNH5, TMEM63C, ATP11B, RAB11FIP1, PTPRR, ATG2B, ADD3, CDC42, EBF2, ZDHHC11, FAM167B, TNFRSF11B, TREX1, RECQL5, GAS6, SOX17, EPG5, SLC7A7, MIA, IFITM1, SOX12, STOX1, APOBEC3G, WDR87, SLC22A3, AKR1A1, SS18, SAMD11, ATF4, CD1A, TSC22D1, ELAC1, BRD10, RGS11, PCSK5, DIP2A, NBPF12, RGS21, CSDC2, ASAH2B, ABHD11, IL21R, CKMT1B, CACNG6, FAIM, PSD4, SLC25A45, ANKZF1, LCN1, PAK4, SORBS1, GLT6D1, MED13L, SEMA4A, WFDC3, NPTX1, SH3BP5, AGPAT3, CTNND1, AMIGO1, DPP4, MPPED1, GLI4, MAGEC1, VGLL1, IL15RA, CORO6, CDK10, IFI27, PNCK, HMOX2, ANK1, SELENOP, PNPLA4, DAG1, LARP1B, CAMSAP3, MCM7, PPARD, MKRN3, MIA2, PAQR6, TMEM121B, FGF13, CSMD2, LGALS3BP, SCGB3A2, LSP1, SMPD2, FPGS, VCX3B, CISH, ABCC11, CRB1, CEBPA, SLC14A1, IFIT3, MAL, OLFML1, SELENOT, FNTA, CSTF1, DNAH3, ALDH1L1, KIF6, MAP1A, RNF135, CASP6, PCDHAC2, SORBS2, CNRIP1, SULF2, PPFIBP1, ADRA1B, EDEM3, INSC, TRIM54, BAHCC1, PAK6, WASF1, FUZ, PROS1, POLR2E, RAB37, PCOLCE, C3, NR3C2, DNAJC5G, TEK, ANKRD36B, CLUL1, TMEM128, USF3, ZNF32, ARHGEF10L, ATXN2L, TPTE2, ZNF333, HLA-C, KCNG2, SOX21, FBXO41, MASP2, SYN1, DEFB1, CNTNAP5, MYL1, UBE2V1, RETREG3, CREB3L4, UHRF1, CTHRC1, STXBP1, OR10J1, PHEX, SPINK1, VIPR1, KRABD3, SLCO1C1, CROCC, KIR3DL1, ST3GAL3, RYR1, PIP4K2A, GPR156, SPOCD1, CKMT1A, POLR3G, PARP10, KIAA0232, TMEM255B, NLE1, POU3F2, SMPD4, ANXA9, NXPH4, CD84, COQ4, ATF7IP, CCDC88C, SLC35D1, GRIP1, VAC14, RDM1, ZNF134, OR2T33, DLX1, LAMA3, AGO3, TPR, ABCG1, GPM6A, ROPN1L, ZNF493, SUMO4, CSHL1, ODAD3, AASS, ELF2, LPA, SGSM1, YBX2, SLC24A4, BCAM, IL17RC, TMEM53, ELN, FBXL17, HYDIN, CEP126, DAZAP1, TNNT2, SCX, P2RY2, WWOX, MVB12B, TBCCD1, SDHAF1, RXRG, EXOC6, LCA5L, TMEM18, NMI, MAPK14, ADGRG2, CC2D1B, LYPD2, RIBC2, CCDC116, CYTIP, CLCNKA, RBM4, UNC13B, LRRN2, KRTAP5-9, SENP7, ARSB, ARSD, COLQ, DNAJB5, HLA-F, GPATCH1, CXCL6, PKDCC, GSN, ICA1, AIF1, SSTR1, TAP2, RCC1L, ZNF688, TRIM16, LMCD1, UST, ETV3, BCL2L15, C4BPA, AGAP4, CDC42EP1, AMH, KSR2, SYNGR3, ZNG1F, HERC3, EDAR, MROH1, ARMCX6, PRRT3, TRIM2, GRIPAP1, MAGEA3, OR4M2, RGL3, ANKHD1, CAMK1G, LGR5, TNP1, PLXNA2, COL11A2, KANK3, IL17C, KCNS3, DOK1, SDK1, MFGE8, CXCL8, BRINP3, RAD52, L1CAM, USP20, GNG7, EPM2A, KANK4, JRK, LYPD1, ZNF564, EN1, SCRIB, MINDY1, ANKRD11, KCNIP4, IL17A, SERINC4, SLC67A2, TLX3, MAP3K3, KLC2, ALOX5AP, CETN1, GAL3ST1, ADAMTS15, ARRDC5, ACSS2, KCNK6, UXS1, ZNF639, GSTZ1, KLC4, GAB1, SLIT3, CD14, NAA11, KPNA7, CCDC28B, SEC14L3, SRI, ZNF69, CLDN19, NCKIPSD, FBXO17, KLHL11, PHF12, ATP2A1, PDE3B, SOCS7, SHISA4, EVC, GAGE1, B3GNT4, RBM3, ESS2, ADIPOQ, RALGPS1, HOXA1, TM4SF19, FSD1L, CCDC144A, CHRNB4, PTPRS, H2BC15, TMEM25, GUCA1A, SMARCD3, TMEFF1, CEACAM21, GPR143, PDLIM7, ARPP21, EDA, KDM2B, SCN7A, HAP1, PDE6A, CYB561, RGPD8, KBTBD11, NDUFV3, ASB16, NAMPT, KIR2DS5, TLR5, CASP1, MAP2, PRG2, NECTIN1, GPR179, PCBP4, WDR5, DUSP26, OR5P3, LINGO1, CA11, ABCA4, OR4F15, SORCS1, CAMKK2, UNG, MMP23B, TRAPPC9, RREB1, TAB3, SORD, NLRC5, GIT2, CARD9, SPTBN4, CD59, PTPN6, GALNT9, TM4SF4, BICD1, RASSF6, AQP11, RABIF, HSF4, IL1RAP, NALF2

Column: jcav08p0646s1.xls-Down-SYMBOL
Caption: Supplementary Table 1. Micorarray analysis of gene expression changes between TE-1 and TE-1/R cells  Click here for additional data file
Genes (878): RASIP1, LCT, MSL3, ETV3, SLC34A2, BAHCC1, FGL2, ZNF611, PHF20L1, ZNF564, OLFML1, DPH2, H2BW2, MRTFA, UST, ZNG1F, MASP2, ADGRG4, TNFRSF4, PID1, ZDHHC11, FNTA, ADD3, DNHD1, MPZL2, CELA2A, TXNRD2, ATAT1, RGN, ELF2, KCNK7, BICD1, CAMK1D, MAPK8IP2, MYL3, HSD11B2, CXCL6, PTPN20, DOP1A, PRSS36, POLR3G, FPGS, PPP6R2, VGLL1, SLC7A7, TLX3, CASP2, ZNF98, UBE2K, RAD52, TAF5L, CRB1, INHBB, PPARA, ANXA9, ERCC4, MUC12, GOLGA6B, WDR87, SORD, ARMC5, PHOSPHO1, MFAP2, MAGEA3, SENP7, KLRG2, SEC14L3, PRKACG, LPAR3, PSD4, PRRT3, ZDHHC20, ATP6V1B1, RPRML, PARP10, CD99, KIF16B, APAF1, ALKBH1, MVB12B, ICAM5, PDLIM7, SULT2A1, APOL2, CLTRN, PHETA2, ATF4, ZNF717, CARD9, ZNF688, CEP170B, CPAMD8, PSKH1, TMSB4X, GAS2L1, COL9A3, FSCN3, HTR3C, CYB561, MLKL, SLC35D1, C9orf57, SLC6A16, TAP2, NALF2, ILDR1, KSR2, SLC14A1, TYSND1, PNCK, SMARCD3, TNFRSF11B, CRLF2, PROS1, WDFY3, GAGE1, KBTBD11, RCC1L, KCNH5, MAP1A, WDFY4, UPP1, YBX2, ALOX5AP, C16orf54, RFX2, SORCS1, VAV1, KDM2B, IL15RA, CPSF4L, HRH1, PCSK5, RNF125, CCNDBP1, CAMSAP3, TREX1, NUDT6, CACNG1, FAR2, EPG5, C3, OR52W1, IFNLR1, FBXO41, ASPHD1, ATP11B, KRT15, POLR2E, TPR, DHX9, CPLANE2, CLDN19, GSN, CAMKK2, SDHAF1, ROPN1L, PGA3, NLRC5, DNAJC5G, MRGPRD, CTNND1, RBBP8NL, LINGO1, GDPGP1, USP12, SORL1, KPNA7, OPRPN, LPA, CNRIP1, ANK1, GPR156, TMTC4, PDLIM3, FOXH1, PYCR1, NBPF1, BMP1, NMI, PKDCC, SRI, B3GNT4, CDC42, DOCK3, PHF12, HMX2, TCEANC, ZNF28, AFMID, EIF2B4, SPDYE1, CD180, NEFH, AKR1A1, CD14, GPR179, EN1, SGSM1, ST6GALNAC3, IL17C, PIEZO2, SH3BP5, KLC4, OR10J1, AREL1, KANK3, FOXN4, PIP4K2A, ARPP21, KCNK6, LRRC74A, STXBP1, CFB, ABHD11, FOXN3, BLTP3B, SETD5, AMIGO1, LEFTY2, ARSD, TCAIM, DCN, CEP126, GIGYF1, NIPAL2, LAMA1, STMN3, ESS2, WWOX, RGPD8, KLF3, IL1RAP, E2F8, PRG2, TGM5, OASL, SCN2B, PPP2R2C, MAP3K3, RTL4, ELAC1, MRE11, CASKIN2, RNLS, NUDT13, SMG6, ABCA4, ACTL10, SYN2, MRAP2, RCC1, SLC26A1, UHRF1, IL21R, TFR2, ZNF639, METRNL, HERC3, IL17RC, BCL2L11, CD1A, KBTBD3, NECTIN1, ITGA9, IFI27, ANGPTL2, USH1C, CD59, MYL1, TMEM63C, C10orf53, PEMT, SOCS6, PSMB8, CLCNKA, CCNG2, IFI44, ALDH1L1, SLC52A3, DEAF1, BCAM, PTPRS, GLI4, ZNF555, FARP2, UBL7, FLRT2, LCN1, ABCC6, C4BPA, SLC25A45, ADAMTS15, INTS14, LAMP3, CREB3L4, DAG1, TMEM18, TMEM53, NFATC2IP, LHX6, UNC93B1, TMEM255B, NEK11, PPP2R3B, TRAPPC6A, FAXDC2, MAPKBP1, ZNF682, CX3CR1, DNAH3, DLX1, DHX40, UBN1, LDAF1, SZT2, PAQR6, HID1, SAMD7, NAA11, IL5, REDIC1, ARSA, AQP11, IRF7, GSTA2, PEX11G, SMPDL3A, RNF215, AKIRIN1, CORO6, RAPH1, EXOC6, PTPRU, CD84, ITPKB, UNG, ARF6, GYG2, POLH, ECM1, CCDC116, BTN3A3, KIAA0232, CXCL8, FBXO38, LCOR, FAIM, PHF11, ADAM10, PCOLCE, APLN, ARMC9, PAK4, CSGALNACT2, ANKHD1, MROH1, TM4SF19, SAMD11, EPM2A, POLD3, GLB1L, DGCR6, KHK, IL17A, ARMCX6, DGKB, PIERCE2, OR51B5, TM4SF4, ACOT11, CLDN14, KLK1, SALL2, CTBP1, ADGRB1, ARRDC5, GAB1, GALNT16, HTRA4, AIF1, HOXA10, IQSEC3, CFAP74, MEPE, WWP2, GTF2A1, LDLRAD3, NFE2, RIBC2, RGS11, DTNBP1, AKR1B15, CCDC28B, B3GNT6, FAM222A, ATG2B, NDUFV3, SARM1, KIR3DL1, ATXN2L, DOK1, SPTLC2, CEMP1, SULF2, ANKRD11, GPHN, USF3, NBPF12, PDZD4, GAS6, TIRAP, CROCC, LRRN2, CPLX2, PMS2, EDAR, CYTIP, CCL11, POU3F2, ATAD2B, GLT6D1, TRIM39, WDR5, NFATC1, SLIT3, SOCS7, LMCD1, HOXA1, PLXNB3, ERLIN2, SCRIB, LENG1, PLCE1, JRK, KCNIP4, ACBD5, DIP2A, USP20, COL18A1, RGS12, ADIPOQ, THEMIS2, EDEM3, PLGLB2, REV3L, PDE7A, RETREG3, XPNPEP2, OR4F15, CCR6, CSF1R, ZNF333, CA11, HLA-F, DEFB1, ZNF134, LSP1, CD19, AGPAT3, BRMS1L, TNRC6C, CFAP126, PSMB9, ST3GAL3, ZFP64, CEACAM21, CKMT1B, SPIN2B, KIR2DS5, GJA5, PTPN6, ZNF521, TGFB1I1, PKP4, LENG8, CTAG1A, NPTX1, PPARD, RXRG, PTP4A3, TRAPPC9, FBXO3, GAL3ST1, LRIF1, PLAAT2, GPR143, CT55, LBH, AGAP4, CSDC2, CC2D1B, MAGEC1, DNAJC6, POLDIP3, HEPHL1, SGCB, PTPRJ, L3MBTL3, CISH, TRIM16, TUBB2B, ADRA1B, PCYT1B, ARHGEF10L, CASP7, HSFY2, CRYBG2, DLX2, PCBP4, RBM3, VCX3B, INHBE, MED13L, DNAAF19, IRAG2, OR1J1, PPFIBP1, AGO3, ADAMTS6, MMP23B, TBX19, HSD11B1L, ASB16, COX16, DNAAF4, GPM6B, GRIPAP1, SS18, SUMO4, GNB5, FUZ, UCN, MFGE8, NAIF1, DAZAP1, SH3BGR, HOXB8, EIF5, TAB3, PCDHA1, ZNF675, SMPD4, MUC2, SEMA4A, WDR33, KIF6, SPOCD1, PRSS53, ANAPC2, MAP2, EPB41L5, STOX1, KCNA1, RASSF6, LILRA5, USP2, SNRNP200, RASEF, GRB14, ZNF69, ACSS2, CSTF1, ANKRD36B, WFDC3, HLA-B, COLQ, KLC2, LARP1B, BRINP3, TLE2, AKR1B10, L1CAM, NCBP2, OR2T33, MEOX1, LGALS3BP, SLC22A3, THTPA, SLC27A4, PAPLN, DNASE1L1, SLCO1C1, CD7, JAML, SENP3, AMH, CLUL1, NBPF8, CCL28, PTPRR, TMEFF1, H2BC15, TMEM182, SDK1, DGLUCY, ASB9, BRD10, TMEM121B, SYNGR3, TBCCD1, ELN, BRD4, SCN7A, SFI1, SOX21, HSF4, CENPC, MIA, SP110, MROH6, FBXO17, ABCC11, CSMD1, XYLT1, TGFB2, SELENOP, PLXNA2, HCRTR1, KRABD3, SPTBN4, KLHL11, HYDIN, LAMA3, MAGEA6, LYPD1, TSC22D1, CHAT, GIT2, DDIT4L, SMPD2, PDE3B, RGS21, PAK6, RABIF, LGR5, MSS51, GRIK2, ICE2, MIA2, NFIC, SLC23A1, MPPED1, PNPLA4, COQ4, RAB11FIP1, TNP1, UCP3, SLC67A2, NR1H4, MAP1LC3A, LCA5L, NXPH4, PDE6A, SP5, CIITA, RECQL5, NCKIPSD, RYR1, TNNT2, CFAP206, TMEM128, BBS5, P2RY2, CRACD, THAP4, KRTAP5-9, CACNG6, ICA1, CUZD1, WASF1, PCDHAC2, TMEM25, CXCL17, GPM6A, UNC13B, RUNX2, SCIN, SYN1, ZNF493, PHEX, H1-7, RAB37, RDM1, SCX, GLIS3, ZFR2, APOBEC3D, DUSP26, AMBRA1, SP8, HOXC6, SUGCT, FGR, PI4KA, CALML5, PFKFB2, VIPR1, BDH1, RGL3, MINDY1, DENND2B, EVC, UBE2V1, SERINC4, HMOX2, GAREM2, MSRB3, COX7B2, RNPC3, CAMK2N1, FGF13, FBXL17, SPON1, SCYL3, SORBS1, NR1I2, CCDC184, SOX12, NLE1, CTSF, CES4A, RALGPS1, BCL2L15, GSTZ1, DNAAF9, FSD1, SOX17, ARMCX3, KCNS3, AGL, SRD5A3, C5, DNAJB5, CIMAP1B, OR5P3, OR4M2, CFAP47, GUCA1A, ANKZF1, C3orf22, CCDC177, DNAJC5B, SELENOT, CTAG2, MATN2, DPP4, SSTR1, PDE6C, MINAR1, HAPLN2, TLR5, COL11A2, KANK4, SLC25A42, CKMT1A, RGPD5, GALC, GPATCH1, CCDC88C, HLA-C, RREB1, ZNF8, MKRN3, MTG2, RNF135, ADGRG2, CNTNAP5, PHF21B, ARSB, CDC42EP1, GGACT, ZNF513, CD8A, EZH1, GNG7, CCNP, FAM131C, ABR, IFIT3, TEK, NR3C2, ROBO3, ABCG1, CCSAP, CETN1, MAL, EDA, ABHD13, PIGP, THRA, ZKSCAN5, GET4, TNS2, TERB2, NAMPT, LAMC3, IFITM1, CASP1, AMPH, SIRPA, KCNG2, LRRC71, GEM, AGT, ODAD3, INSC, ASAH2B, PRSS8, SOCS1, SLC24A4, FSD1L, LRRC37B, ATP2A1, ZNF250, ATF7IP, RASSF9, SORBS2, CDK10, PCBD2, TOLLIP, BRME1, VAC14, MCM7, MAP4K4, CSMD2, ZNF527, NPNT, CSHL1, FAM204A, GRIP1, SPINK1, HAP1, APOBEC3G, CTHRC1, CCDC144A, SPG7, RASA1, AHNAK, PRODH, EBF2, CST7, SHISA4, FZD5, ZNF474, WDPCP, RPP25L, GALNT9, EPB41, FAM167B, TRIM2, BCL6B, CNOT4, GPR19, CHRNB4, CEBPA, MAPK14, TCF7, ZNF32, SLC25A26, ZFP82, GPRIN1, AASS, PYCR3, RBMY1J, CASP6, TPTE2, CAMK1G, P2RX6, LRP4, ASIC3, LYPD2, AP1AR, RARA, UXS1, RBM4, SCGB3A2, TRIM54
